Paper: PMC4101833
Source: Rummagene, which extracts columns of genes from supplementary tables. Genes are given as human symbols even where the study used another organism, and not in the table's order.

Column: 1471-2407-14-241-S1.docx-1-marker
Caption: For p53, Ki67, TS, ALDH**1**  Additional file 1: Table S1 Summary of immunohistochemical staining pattern. Table S2. Summary of AUC and ROC cut-off values. Table S3. Score distribution of all markers. Table S4. Univariable analysis of marker expressions and clinical factors with pathologic responses. (A) Association between marker expression level and complete pathologic responses (B) Association between clinical factors and complete pathologic responses. Table S5. Univariable analysis - cell markers and disease free survival (DFS). (A) Association between clinical factors and DFS. (B) Association between marker expression levels and DFS. Table S6. Association between p21 expressions in pre-operative samples and clinical characteristics. Figure S1. Flow diagram of patients included in the analysis. Figure S2. Serial changes of marker expression between pre- and post- chemoradiation treatment. Figure S3. Representative examples of immunohistochemical analyses of CD166 in pre-CCRT and post-operative specimens. These show increased CD166 expression levels after chemoradiation. Figure S4. Impact of marker expression change on disease free survival; solid line: longitudinal score increase, dashed line: longitudinal score decrease  Click here for file
Genes (7): ALCAM ALDH1A1 BAX CD44 HIF1A PROM1 TCEAL1

Column: 1471-2407-14-241-S1.docx-3-Markers; 1471-2407-14-241.nxml--Markers
Genes (6): ALCAM ALDH1A1 BAX CD44 PROM1 TCEAL1
